Gene lists read by software from the paper's tables and supplementary files (Rummagene). Names were converted to human gene symbols, whatever the organism studied; row order is not kept.

Genes (8): CCNA2 CCNE1 CIP2A E2F1 EXO1 FOXM1 GAPDH TP53
Column: pone.0245664.s004.docx-0-Gene
Caption: Molecular Systems Inc. The sequences of primers for the analyzed genes are detailed in **S1 Table**  PCR primer sequences.(DOCX)  Click here for additional data file

Paper: PMC7840025
